Gene lists read by software from the paper's tables and supplementary files (Rummagene). Names were converted to human gene symbols, whatever the organism studied; row order is not kept.

Genes (5): YAP1, CALD1, TAGLN, PLN, ACTC1
Column: NIHMS1997494-supplement-Supp_Table_1__Primer_Sequences.docx-0-Supplemental_Table_1_qPCR_Primer_Sequence

Genes (521): ZYX, CITED2, SOD1, VAMP5, RPS7, REXO2, COX7A2L, GYPC, EIF3L, UROS, COA3, RPS16, MYL6B, URM1, MYDGF, PLS3, CHPF, COX6C, GTF2H5, SLC25A6, RPS21, RARRES2, OLFML3, LITAF, MAP7D1, TCEAL4, POLR2G, RPL41, EMP3, ORC6, CPD, COL1A1, VIM, NDUFA8, RPL13A, DBI, NEDD8, GSTK1, SRP14, UFC1, TMEM14C, RHOG, POLR2F, YIF1A, TPM2, H2AZ1, UBE2F, USP5, ATRAID, POLR2H, SF3A2, NDUFV2, HINT1, SDC4, LAMTOR5, UQCRH, SF3B6, CCNK, VASN, TMBIM6, MDH2, RPS8, NDUFB8, PTGDS, RPS20, ACTN1, FAU, GAPDH, MRPL33, NAGK, TMBIM4, ACTN4, ZDHHC8, ZNHIT1, RHOC, JTB, RPS27L, UBA52, GNAI2, RPL8, TRAPPC2L, COX6B1, ACAT1, ATP6V0E1, BTF3, COX8A, CTSD, ATP5MG, COMMD1, PIEZO1, NDUFA11, ATP6V1F, S100A11, GSTP1, PSMB5, TBCA, LZTR1, H2AJ, CLNS1A, NDUFAB1, NACA, SNRPF, PHPT1, PTBP1, SEC61G, PPIA, ATP5F1C, SAT1, LSM2, TGFBI, COPRS, CYBA, CCND2, GRN, RABAC1, RPL14, RAB5B, RPAIN, RPSA, JAK1, DCN, RBX1, LSM1, COL4A1, SEC61A1, OGN, UNC50, CLSTN1, AAMDC, COL8A1, UQCRHL, TIMP3, RPL6, NDUFB3, PARK7, DYNLT1, RNF7, PSMB7, SND1, MT2A, FBLN5, NENF, PDGFRB, RPLP0, CST3, LAMTOR2, TPT1, RAB10, H1-2, SFRP1, SNRPD2, COX7A2, EGR1, UXT, ERH, RAB32, RPL26, NDUFB7, GLRX, SSR4, CYB5R3, EEF1B2, EIF3K, SCG5, FSCN1, MRPS6, COMMD3, TMEM179B, CERCAM, MALSU1, NDN, XPNPEP1, FBN2, PFN1, COX6A1, BUD31, NCOR2, IFT38, NDUFA12, ACADVL, RPL27, CTSB, RPS11, LRP10, PLTP, CHLSN, CUTA, RTL8C, CAVIN1, TAGLN, UBAP2L, NDUFB2, NDUFB5, POTEF, RPL11, PSAP, TXN, COX4I1, EIF1B, POLR2A, SLIRP, HOXA5, KPNB1, AHCY, FTH1, CNIH4, NDUFS8, RIC8A, OST4, PYGL, ANAPC13, ATP5PO, NDUFS4, RPL9, LAGE3, HNRNPD, ZNF674, RPS17, NUCB1, CRTAP, EDF1, MAN1B1, PSMB2, UBB, ERGIC3, TTYH3, NOP10, RPL24, SS18L2, MXRA8, MICOS13, ZNF503, AURKAIP1, PTS, PLEKHM2, CAV1, FTL, BASP1, RPL21, PRDX4, EMC4, EIF3G, PIK3R2, TXNDC17, NDUFS5, PCMT1, LAMB2, RPS3, ZMAT3, MTCH1, RPL36AL, ECH1, RPS10, PSMB4, FBLN2, SSBP1, EMILIN1, ATP5F1E, ALDH9A1, SDHB, GLRX5, EEF1A1, HSPB1, CIB1, ARHGEF2, RRAS, MTMR12, GSTO1, TOMM5, ADGRA2, ISCU, WDR83OS, FSTL1, DGUOK, RPL12, RPL19, MRPL36, S100A6, MT1A, SEC61B, DECR1, CARM1, SERPINF1, WASHC3, PTTG1IP, RPL10, RPS13, C12orf57, TST, CALU, RPS6, PNPLA6, PSMA5, PRSS23, TSPO, SF3B5, SPTAN1, LGALS3BP, DYNLL1, EIF4E2, CCND1, COX7B, SPCS1, PABPC1, PLIN3, NDUFB11, ATP6V1G1, AP2S1, MGP, FAM234A, ATP5F1D, PRDX1, FKBP11, BTBD2, CISD1, NPC2, VAT1, TMEM230, HDDC2, WDR1, ETFA, LAIR1, COL1A2, TRMT112, RPL15, CARHSP1, EEF1G, COX5A, RHOA, COL3A1, GTF2A2, RRBP1, IGFBP4, MRPL51, AKR1C3, RPL22, CHCHD2, SOCS1, RACK1, ZNF428, TXNDC12, NDUFS3, CSNK2B, BRI3, RPS14, MYH10, MGST3, NOL7, PSMG2, TMED9, DDT, ACTB, SSR3, FIS1, JUND, CCN1, AVPI1, B2M, MXD4, LSM7, SHISA5, TMEM119, LSM3, RPL35A, POLR3GL, RPL27A, EMC3, EIF3H, CAMLG, PITX1, TMCO1, NPIPB13, CZIB, PSMB6, FLNA, C1R, ITGB5, UBE2M, COL6A2, CLIP3, GUK1, COL5A1, RNF181, OLR1, NBPF10, WBP2, SELENOM, CD81, EEF2, PSMB3, TUBB, BEX3, CFL1, SEC11A, CAVIN3, ATP5PF, OSTC, HIGD2A, BSDC1, TRAPPC1, IFITM3, TOMM6, PCDH18, ZNF594, SRSF9, RPL29, DAD1, UCHL1, THOC7, AEBP1, RPL18A, MRPL37, TMEM87A, TNFRSF1A, PSMB1, DYNC1LI2, NUDC, COL6A1, RPL3, RPL18, MIF, CETN2, NME1, QSOX1, CDK2AP1, PPP2R1A, EMD, RPL30, PRPF8, RPLP2, CNPY2, RPL23A, EPN1, VPS29, DPYSL2, CLPTM1, MFAP4, PFDN5, SWI5, HSPB6, PSMB10, AKT1, FBLN1, COMMD6, MANF, GPX4, ACTG1, GAS6, EHD2, POLE4, ARL2, TRAPPC3, PABPC4, VKORC1, IGFBP7, IFITM2, SSU72, COX17, MYL12B, CENPB, FOS, PMM1, MPV17, PGLS, RPS15, SRRM2, MYL6, PRDX5, EMC7, COL6A3, UBC, TCEAL9, MVP, LTBR, ATP5PD, KHDRBS1, CLPTM1L, SGSH, LASP1, C19orf53, THY1, CDK4, HEBP1, MDH1, MBTPS1, PIN1, MAGED1, CSRP1, LGALS1, UBXN1, H2BC12, RPL10A, TRAPPC5, CSTB, BSG, SEM1, NBDY, SPARC, MYH9, CAP1, COX5B, YIPF3, RPS9, TAF10, SH3BGRL3, CDKN1A, TGM2, RPS5, HDAC1, POMP, ENY2, TMEM147, SLC25A28, RTRAF, FABP4, NUDT5, ATP5MC2, ADM, NDUFB10, MSRB2, NDUFA1
Column: NIHMS1997494-supplement-Supplemental_Table_2__DEG_Up_and_Down.docx-0-Supplemental_Table_2_Differentially_expressed_up-_and_down-regulated_genes

Paper: PMC11195688
